Gene lists read by software from the paper's tables and supplementary files (Rummagene). Names were converted to human gene symbols, whatever the organism studied; row order is not kept.

Genes (16): CTBP2, TCF7L2, ZNF143, TCF12, TF, EP300, POLR2A, EZH2, CHD1, FOSL2, SP1, SUZ12, CTCF, SRF, EGR1, GATA3
Column: mmc8.xls-TableS7-Unnamed_9
Caption: SP1, and YY1 that are exclusively enriched at CNE in H1-hESC (Figure 4C and **Table S7**)  Table S7. Enrichment of Transcription Factors (TFs) Bound on HOTAIR CNE and Promoter, Related to Figure 4

Paper: PMC7139118
